Source: Rummagene, which extracts columns of genes from supplementary tables. Genes are given as human symbols even where the study used another organism, and not in the table's order.

Genes (13): ID1, THY1, SOX9, ACAN, RUNX2, BGLAP, ACTB, ALPL, COL10A1, DLX5, COL2A1, ENG, BMP2
Column: srep36011.nxml--Gene
Caption: a stable reference gene within the experiments dataset. Primer sequences can be found in **table 1**  qPCR primers used in this studyACANACTBALPLBMP2COL1COL2A1COL10A1DLX5ENGID1NTE5OCNOSXRUNX2SOX9THY1

Paper: PMC5093556
